Paper: PMC11840570
Gene lists read by software from the paper's tables and supplementary files (Rummagene). Names were converted to human gene symbols, whatever the organism studied; row order is not kept.

Column: fphar-16-1505432.nxml-TABLE_1-Target_gene
Genes (5): IL6, GAPDH, NCAM1, CD8A, CD4
